Paper: PMC4429822
Gene lists read by software from the paper's tables and supplementary files (Rummagene). Names were converted to human gene symbols, whatever the organism studied; row order is not kept.

Column: 13072_2014_358_MOESM13_ESM.docx-0-TF
Caption: DHSs, the motifs of 22 TFs are significantly enriched (P < 0.01; Additional file **13**)  Additional file 13: Table S4: Retina-specific DHSs: transcription factor binding motif enrichment. Transcription factor binding motif enrichment from DHSs unique to the mouse retina (not present in other mouse tissues). (DOCX 64 KB)
Genes (17): CRX, DMBX1, GATA1, GATA3, GSC, GSX2, GTF2IRD1, MEF2A, NKX2-3, NR1H4, OTX1, OTX2, PITX1, PITX2, PITX3, RAX, RORA
